Paper: PMC10807267
Gene lists read by software from the paper's tables and supplementary files (Rummagene). Names were converted to human gene symbols, whatever the organism studied; row order is not kept.

Column: 12879_2024_8983_MOESM3_ESM.xlsx-DEGs-S3_Table_The_list_of_213_DEGs_involved_in_lipid_metabolisms_pathways_analyzed_using_the_STRING_online_database
Genes (210): RAB34 COX7B IKBKE TLR2 CD151 SOD2 LRP1 PECAM1 CYBB APOL3 TNF RPS11 CYC1 CD8A BST2 ADRB2 IFITM3 RPS8 PPARG NDUFB1 PRKACB FGR NCF2 LACTB LYN RAP2B ABCG1 UQCRH S1PR1 MCOLN1 CYRIB GNG5 NDUFB9 OAS2 BID COXFA4 CAT MACROH2A1 LCK HSPA5 TXK SOD1 CALM3 LIME1 LAT2 RHOG NDUFB11 COX5A RAB24 LAMTOR1 ZDHHC7 MAPK1 MARCKSL1 RRAS2 CD63 RHOB RAB8B NDUFS6 PRKCB STAT3 DNAJA1 IFITM1 TNFSF10 CASP1 GABARAP CD4 PARK7 SOCS3 VMP1 MAL RAB20 STING1 FASLG CD8B CD59 OPN3 CXCL2 HSP90AB1 CD24 UQCRQ NFKB1 POU2F2 NDUFS7 MARCKS DNAJA4 CD48 PIK3R1 CCNY NDUFB2 ASGR1 NDUFA2 HCK HSP90AA1 LMNB1 PTP4A1 PPM1G PRDX5 ITGB2 NDUFAB1 NIBAN2 TANK PLSCR1 ICAM1 MBP ID2 RGS10 RPL15 TFRC DPEP2 HSP90B1 BCL2 ERN1 PRDX3 GLIPR2 IL6 COX8A HCST GABARAPL1 CLU FCER1G CD40LG SCIMP GBP2 ARL4C PTPN2 CCL5 OAS1 NLRP3 NDUFA1 CCL3 JUN HSPD1 SLA CES1 NFKBIA CPD NDUFS5 NAP1L1 NCAM1 CD9 PSAP BAX GBP5 NDUFA6 MYD88 FAS CALM1 CD36 FMNL1 SURF4 CD7 CHP1 SCP2 ABCA1 RAC1 NDUFV2 RNF213 ASGR2 CD52 IL1B SYK TBXAS1 PHACTR2 CD14 LY6E KRAS NPC1 RHOH PLCG2 NCF1 ARF6 DNAJC15 PRNP APOBEC3A APOL6 NDUFB7 PYCARD LAT GBP1 UCP2 SLA2 HSPA8 IGF2R VAMP8 GLUL CALM2 CD55 IL6R MGST3 DUSP22 APOBEC3G PLAUR CAMK2D NDUFA11 FYN TNFRSF1A ARF1 COX4I1 TGFB1 BASP1 IFITM2 IRF7 LMNA RAB31 NPC2 TESC UQCRC1 FOS MPP1 CKAP4
